Paper: PMC11156902
Source: Rummagene, which extracts columns of genes from supplementary tables. Genes are given as human symbols even where the study used another organism, and not in the table's order.

Column: 41598_2024_Article_64093.nxml-Table_1-Nearest_gene2
Genes (11): SLC22A8 CTNND2 NAALADL2 TIAM1 SLCO2A1 CR2 AGBL1 CEP350 SDK2 YDJC GOLM2
